Paper: PMC3744428
Source: Rummagene, which extracts columns of genes from supplementary tables. Genes are given as human symbols even where the study used another organism, and not in the table's order.

Column: pgen.1003726.s003.xlsx-S3_primer_sequences-Table_S3_Primer_sequences_for_RT-qPCR_and_ChIP-qPCR
Caption: enrichment was verified by qPCR for known binding sites. For primer sequences see Supplemental **Table S3**  Primer sequences for RTqPCR and ChIP-qPCR.(XLSX)  Click here for additional data file
Genes (25): AURKA, AURKB, BAX, BIRC5, CDC20, CDKN1A, CEACAM1, DDB2, E2F7, E2F8, GADD45A, GAPDH, GJB2, HIPK3, LRATD2, MDM2, MYC, NEURL2, PERP, PMAIP1, PTPN22, RAD54L2, SESN1, TFDP1, TP53I3

Column: pgen.1003726.s004.xlsx-S4_low_high_cooperativity_genes-Unnamed_1
Caption: on the basis of (A) high and (B) low cooperativity target gene expression (Suppl. **Table S4**)  List of p53-bound genes showing a p53-dependent expression change by more than 2-fold versus GFP-control for at least one of the p53 variants. Genes are divided into low and high cooperativity genes based on ChIP-seq results (Table S1). Genes with a low cooperativity peak were denoted as low cooperativity target genes, genes with a high cooperativity peak as high cooperativity target genes. Genes with both low and high cooperativity binding peaks were classified as low cooperativity target genes.(XLSX)  Click here for additional data file
Genes (210): ABHD4, ADGRG1, ADRB1, AGPAT4, AGRN, AGTRAP, AIFM2, AK1, AKAP9, AKR1B10, AMOTL1, ANO4, ANXA4, ARRB1, BCAS4, BGLAP, BICDL1, BLOC1S2, BMP7, C14orf180, C1QTNF12, CABYR, CAMK2B, CANT1, CARD10, CASP6, CAV1, CD274, CDIP1, CEP170B, CEP43, CES2, CFLAR, CHST3, CLCA2, CMTM4, CNIH4, COL16A1, COL27A1, CRACDL, CRIP2, CRISPLD2, CTNNBIP1, CTSH, CYFIP2, DAB2IP, DCLK1, DDR1, DNAJC21, DNMT3B, DORIP1, DRAM1, DRAXIN, DSC3, DUSP14, E2F7, EEIG2, EID2B, ENPP2, EPPK1, EPS8L2, EPSTI1, FBXO22, FCHSD2, FGF1, FOXL2, FOXS1, FRMD8, FSTL3, GADL1, GAMT, GAREM2, GATA5, GLS2, GPR17, GRHL1, GRM8, GXYLT1, HES5, HIPK3, HJURP, HOGA1, HRAS, ICAM2, ICOSLG, IGDCC4, IKBKB, INKA1, INSM1, INSYN2A, ISCU, ITPRIPL2, KANK3, KCNB1, KCNQ1, KDM4B, KDSR, KIF5A, KSR1, LCE1B, MACROD1, MAPK11, MAPKBP1, MARK4, MAST4, MCC, MED16, MFHAS1, MIB2, MIMS2, MLC1, MR1, MRPL49, MYL10, MYO6, MYOF, MYORG, NADSYN1, NFATC1, NINJ1, NOL4L, NOP16, NOPCHAP1, NTPCR, OAS1, OGFRL1, ORAI3, PADI3, PALMD, PAQR7, PCLO, PCSK9, PGAP1, PIM2, PKDCC, PLA2G15, PLAT, PLEKHA8, PLXNB3, PMAIP1, PODXL, POLH, POLR3GL, PPIF, PPP1R14C, PRAP1, PTAFR, PTPRB, RAD51C, RALGAPB, RETSAT, RHBDF2, RIPK4, RWDD2A, SAMM50, SEC22A, SERPINB5, SERTAD1, SH3BP2, SH3TC1, SKI, SLC2A8, SLC35G2, SLC38A4, SLC9A1, SMAD5, SNN, SOCS4, SPSB1, STK11, STXBP3, SULF2, SUSD2, SUSD6, TBC1D2, TGFBRAP1, TIPE1, TLCD4, TLNRD1, TM7SF3, TMEM204, TMEM243, TMT1A, TNFAIP8, TNFRSF14, TNFSF12, TNFSF4, TP53I11, TP73, TRANK1, TRIM8, TSLIG3C, TSPAN11, TSPAN33, UBASH3B, UBR5, UTP15, VCAN, WDFY2, WFDC5, WNT9A, WSCD2, YPEL3, ZBTB42, ZFP90, ZFPM1, ZNF319, ZNF385A, ZNF667, ZNF79
